Paper: PMC9061988
Gene lists read by software from the paper's tables and supplementary files (Rummagene). Names were converted to human gene symbols, whatever the organism studied; row order is not kept.

Column: fphar-13-855743.nxml--Protein
Caption: known ranges. The levels of complement proteins and their serum half-lives are summarized in **Table 1**  Complement protein levels in healthy state in humans and their half-lives(kDa)MinC3C5C6C7C8C9FBFDFHFIFP bVnCn
Genes (8): C3, C5, C6, C7, C9, CFI, ELP1, FH
